Paper: PMC12341732
Source: Rummagene, which extracts columns of genes from supplementary tables. Genes are given as human symbols even where the study used another organism, and not in the table's order.

Column: v1.xml-Table_6-Upstream_Regulator
Genes (18): ATP7B, GDF9, MLXIPL, PPARG, EIF4E, IGBP1, DDX3X, MYC, GDF2, GFER, PKM, SPRING1, HAS2, TEAD1, PRMT1, SCAP, RCN3, PARPBP
